Paper: PMC10558470
Source: Rummagene, which extracts columns of genes from supplementary tables. Genes are given as human symbols even where the study used another organism, and not in the table's order.

Column: 41598_2023_44189_MOESM1_ESM.docx-1-Genes
Caption: 2a. UBE2C showed significantly higher mRNA levels in stage 2, 3, 4 versus stage **1**  Supplementary Information
Genes (20): TROAP, CDCA3, MTFR2, TPX2, NUF2, PTTG1, TACC3, AURKA, DSN1, HMGB2, SPC25, CENPA, RUMY2, PIF1, CDC25C, KIF20A, CSE1L, MYBL2, KIF2C, HJURP

Column: 41598_2023_44189_MOESM1_ESM.docx-2-Genes
Caption: 2a. UBE2C showed significantly higher mRNA levels in stage 2, 3, 4 versus stage **1**  Supplementary Information
Genes (19): RARA, PLPP2, SPDEF, ARSD, LMF1, SGSM3, PEX11G, C9orf152, NPDC1, SORBS2, EEF2, SERINC2, TOM1, SCAMP4, ZDHHC1, SPRYD3, ELAPOR1, P2RX4, KCNK6
